Paper: PMC9355871
Gene lists read by software from the paper's tables and supplementary files (Rummagene). Names were converted to human gene symbols, whatever the organism studied; row order is not kept.

Column: 41388_2022_2369_MOESM3_ESM.xlsx-Genes_of_interest-Unnamed_0
Caption: converted into Z-scores and quality control assessments conducted as described previously [25, 26] (Fig. **S2**)  Supplementary Table 2
Genes (1165): AAK1, ABI1, ABL1, ABL2, ACKR3, ACSL3, ACSL6, ACVR1, ACVR1B, ACVR1C, ACVR2A, ACVR2B, ACVRL1, ADCK1, ADCK2, ADCK5, ADK, ADPGK, AFF3, AGK, AK1, AK2, AK3, AK5, AK7, AKAP9, AKT1, AKT2, AKT3, ALDH18A1, ALDH2, ALK, ALKBH2, ALKBH3, ALPK2, ALPK3, AMER1, AMHR2, ANKK1, APC, APEX1, APEX2, APTX, ARAF, ARHGAP26, ARHGEF12, ARID1A, ARID2, ARNT, ASPSCR1, ASXL1, ATF1, ATM, ATP23, ATR, ATRIP, ATRX, AURKA, AURKB, AURKC, AXIN1, AXL, BAP1, BCKDK, BCL10, BCL11A, BCL2, BCL3, BCL6, BCL7A, BCL9, BCOR, BCR, BIRC3, BLK, BLM, BMP2K, BMPR1A, BMPR1B, BMPR2, BMX, BRAF, BRCA1, BRCA2, BRD2, BRD3, BRD4, BRDT, BRIP1, BRSK2, BTK, BUB1, BUB1B, CALM1, CALM2, CALM3, CAMK1, CAMK1D, CAMK1G, CAMK2A, CAMK2B, CAMK2D, CAMK2G, CAMK4, CAMKK1, CAMKK2, CAMTA1, CANT1, CARD11, CASK, CBL, CBLB, CBLC, CCDC6, CCNB1IP1, CCND1, CCND2, CCND3, CCNE1, CCNH, CCNL1, CD74, CDADC1, CDC42BPA, CDC42BPB, CDC42BPG, CDC7, CDC73, CDH1, CDH11, CDK10, CDK11A, CDK11B, CDK12, CDK13, CDK14, CDK15, CDK16, CDK17, CDK18, CDK2, CDK20, CDK3, CDK4, CDK5, CDK5R1, CDK5R2, CDK6, CDK7, CDK8, CDK9, CDKL1, CDKL2, CDKL3, CDKL4, CDKL5, CDKN1A, CDKN1B, CDKN1C, CDKN2A, CDKN2B, CDKN2C, CDKN2D, CDX2, CEBPA, CEP43, CERK, CERT1, CETN2, CHAF1A, CHCHD7, CHEK1, CHEK2, CHIC2, CHKA, CHKB, CHN1, CHUK, CIB2, CIC, CILK1, CIT, CKB, CKM, CKMT1B, CKMT2, CKS1B, CKS2, CLK1, CLK2, CLK3, CLK4, CLP1, CLTC, CMPK1, CNBP, CNTRL, COASY, COL1A1, COMMD3, COQ8B, COX6C, CPNE3, CREB1, CREB3L1, CREB3L2, CREBBP, CRIM1, CRKL, CRLF2, CRTC1, CRTC3, CSF1R, CSK, CSNK1A1, CSNK1A1L, CSNK1D, CSNK1E, CSNK1G1, CSNK1G2, CSNK1G3, CSNK2A1, CSNK2A2, CSNK2B, CTNNB1, CYLD, DAPK1, DAPK2, DAPK3, DAXX, DCK, DCLK1, DCLRE1A, DCLRE1B, DCLRE1C, DDB1, DDB2, DDIT3, DDR1, DDR2, DDX10, DDX5, DDX6, DEK, DGKA, DGKB, DGKD, DGKG, DGKH, DGKI, DGKK, DGKQ, DGUOK, DICER1, DLG1, DLG2, DLG3, DLG4, DMC1, DMPK, DNM2, DNMT3A, DTYMK, DUSP21, DUT, DUX4, DYRK1A, DYRK1B, DYRK2, DYRK3, DYRK4, EBF1, ECT2L, EEF2K, EFNA3, EFNA4, EFNA5, EFNB3, EGFR, EIF2AK1, EIF2AK2, EIF2AK3, EIF2AK4, EIF4A2, ELF4, ELK4, ELP1, EME1, EME2, EML4, ENDOV, EP300, EPHA1, EPHA10, EPHA2, EPHA3, EPHA4, EPHA5, EPHA6, EPHA7, EPHA8, EPHB1, EPHB2, EPHB3, EPHB4, EPHB6, EPS15, ERBB2, ERBB3, ERBB4, ERC1, ERCC1, ERCC2, ERCC3, ERCC4, ERCC5, ERCC6, ERCC8, ERG, ERN1, ERN2, ETNK1, ETV1, ETV4, ETV5, ETV6, EWSR1, EXO1, EXOSC10, EXT1, EXT2, EZH2, EZR, FAAP24, FAN1, FANCA, FANCB, FANCC, FANCD2, FANCE, FANCF, FANCG, FANCI, FANCL, FANCM, FAS, FASN, FASTK, FBXO11, FBXW7, FCSK, FEN1, FER, FES, FEV, FGFR1, FGFR2, FGFR3, FGFR4, FGFRL1, FGR, FH, FHIT, FIP1L1, FLI1, FLT1, FLT3, FLT4, FN3K, FN3KRP, FNBP1, FOXL2, FOXO1, FOXO3, FOXP1, FRK, FUBP1, FUS, FXN, FYN, GAK, GALK1, GALK2, GAS7, GATA1, GATA3, GCK, GEN1, GK, GK2, GMPS, GNA11, GNAQ, GNAS, GNE, GOLGA5, GOPC, GPC3, GRK1, GRK2, GRK3, GRK4, GRK5, GRK6, GRK7, GSK3A, GSK3B, GTF2H1, GTF2H2, GTF2H3, GTF2H4, GTF2H5, GUCY2C, GUCY2D, GUCY2F, GUK1, H2AX, H3-3A, H4C9, HASPIN, HCK, HELQ, HERPUD1, HEY1, HIP1, HIPK1, HIPK2, HIPK3, HIPK4, HK1, HK2, HK3, HMGA1, HMGA2, HNF1A, HNRNPA2B1, HOOK3, HOXA11, HOXA13, HOXA9, HOXC11, HOXC13, HOXD11, HOXD13, HRAS, HSP90AA1, HSP90AB1, HSPB8, HUNK, HUS1, IDH1, IDH2, IGF1R, IGF2R, IKBKB, IKBKE, IKBKG, IKZF1, IL2RG, IL6ST, ILK, INSR, INSRR, IP6K1, IP6K2, IP6K3, IPMK, IRAK1, IRAK2, IRAK3, IRAK4, IRF4, ITK, ITPK1, ITPKA, ITPKB, ITPKC, JAK1, JAK2, JAK3, JAZF1, JUN, KALRN, KAT6A, KAT6B, KCNH2, KCNH8, KCNJ5, KDM5A, KDM5C, KDM6A, KDR, KHK, KIAA1549, KIF5B, KIT, KLF4, KLF6, KLK2, KMT2C, KMT2D, KRAS, KSR1, KSR2, KTN1, LASP1, LATS1, LATS2, LCK, LHFPL6, LIFR, LIG1, LIG3, LIG4, LIMK1, LIMK2, LMO1, LMTK1, LMTK2, LMTK3, LPP, LRIG3, LRRK1, LRRK2, LTK, LYN, MAD2L2, MAF, MAFB, MAGI1, MAGI3, MAK, MAML2, MAP2K1, MAP2K2, MAP2K3, MAP2K4, MAP2K5, MAP2K6, MAP2K7, MAP3K1, MAP3K10, MAP3K11, MAP3K12, MAP3K13, MAP3K14, MAP3K15, MAP3K2, MAP3K20, MAP3K3, MAP3K4, MAP3K5, MAP3K6, MAP3K7, MAP3K8, MAP3K9, MAP4K1, MAP4K2, MAP4K3, MAP4K4, MAP4K5, MAPK1, MAPK10, MAPK11, MAPK12, MAPK13, MAPK14, MAPK15, MAPK3, MAPK4, MAPK6, MAPK7, MAPK8, MAPK9, MAPKAPK2, MAPKAPK3, MAPKAPK5, MARK1, MARK2, MARK3, MARK4, MAST2, MAST3, MAST4, MASTL, MATK, MAX, MBD4, MDC1, MDM2, MDM4, MECOM, MED12, MELK, MEN1, MERTK, MET, MGMT, MINK1, MITF, MKNK1, MKNK2, MLH1, MLH3, MMS19, MN1, MNAT1, MNX1, MOS, MPG, MPL, MPLKIP, MPP1, MPP2, MPP3, MRE11, MSH2, MSH3, MSH4, MSH5, MSH6, MSI2, MST1R, MTCP1, MTOR, MUS81, MUSK, MUTYH, MVK, MYB, MYC, MYCL, MYCN, MYLK, MYLK2, MYO3A, MYO3B, N4BP2, NABP2, NAGK, NBN, NCOA1, NCOA2, NCOA4, NDRG1, NEIL1, NEIL2, NEIL3, NEK1, NEK11, NEK2, NEK3, NEK4, NEK5, NEK6, NEK7, NEK8, NEK9, NF1, NF2, NFE2L2, NFIB, NFKB2, NHEJ1, NIN, NKX2-1, NLK, NME1, NME2, NME3, NME4, NME5, NME6, NME7, NONO, NOTCH1, NOTCH2, NPM1, NPR2, NR4A3, NRAS, NRBP1, NRBP2, NRK, NSD1, NSD2, NSD3, NT5C2, NTHL1, NTRK1, NTRK2, NTRK3, NUAK1, NUAK2, NUCKS1, NUDT1, NUMA1, NUP62, NUTM1, NUTM2A, NUTM2B, OGG1, OMD, OSR1, P2RY8, PACSIN1, PAFAH1B2, PAK1, PAK2, PAK3, PAK4, PAK5, PAK6, PALB2, PANK1, PANK2, PANK3, PANK4, PAPSS1, PAPSS2, PARP1, PARP2, PASK, PATZ1, PAX3, PAX7, PAX8, PBK, PBRM1, PCK1, PCK2, PCM1, PCNA, PCSK7, PDCD1LG2, PDE4DIP, PDGFB, PDGFRA, PDGFRB, PDGFRL, PDIK1L, PDK1, PDK2, PDK3, PDK4, PDPK1, PDXK, PER1, PFKFB1, PFKFB2, PFKFB3, PFKFB4, PFKL, PFKM, PFKP, PGK1, PGK2, PHF6, PHKA1, PHKA2, PHKB, PHKG1, PHKG2, PHOX2B, PI4K2A, PI4K2B, PI4KA, PI4KB, PICALM, PIERCE2, PIK3C2A, PIK3C2B, PIK3C2G, PIK3C3, PIK3CA, PIK3CB, PIK3CD, PIK3CG, PIK3R1, PIK3R2, PIK3R3, PIK3R4, PIK3R5, PIKFYVE, PIM1, PIM2, PIM3, PINK1, PIP4K2A, PIP4K2B, PIP4K2C, PIP5K1A, PIP5K1B, PIP5K1C, PIP5KL1, PKIA, PKIB, PKLR, PKM, PKMYT1, PKN1, PKN2, PKN3, PLAG1, PLK1, PLK2, PLK3, PLK4, PML, PMS1, PMS2, PMVK, PNCK, PNKP, POLB, POLD1, POLE, POLG, POLH, POLI, POLK, POLL, POLM, POLN, POLQ, POT1, POU2AF1, POU5F1, PPARG, PPP2R1A, PRCC, PRDM1, PRDM16, PRF1, PRKAA1, PRKAA2, PRKAB1, PRKAB2, PRKACA, PRKACB, PRKACG, PRKAG1, PRKAG2, PRKAG3, PRKAR1A, PRKAR1B, PRKAR2A, PRKAR2B, PRKCA, PRKCB, PRKCD, PRKCE, PRKCG, PRKCH, PRKCI, PRKCQ, PRKCSH, PRKCZ, PRKD1, PRKD2, PRKD3, PRKDC, PRKG1, PRKG2, PRKX, PRP4K, PRPS1, PRPS1L1, PRPS2, PRRX1, PSIP1, PSKH1, PSKH2, PTCH1, PTEN, PTK2, PTK2B, PTK6, PTK7, PTPN11, PXK, RABEP1, RAC1, RAD1, RAD17, RAD18, RAD21, RAD23A, RAD23B, RAD50, RAD51, RAD51B, RAD51C, RAD51D, RAD52, RAD54B, RAD54L, RAD9A, RAF1, RALGDS, RANBP17, RAP1GDS1, RARA, RB1, RBBP8, RBKS, RBM15, RDM1, RECQL, RECQL4, RECQL5, REL, RELA, RET, REV1, REV3L, RFK, RHOH, RIOK1, RIOK2, RIOK3, RIPK1, RIPK2, RIPK3, RIPK4, RNASEL, RNF43, ROCK1, ROCK2, ROR1, ROR2, ROS1, RPA1, RPA2, RPA3, RPA4, RPL22, RPN1, RPS6KA1, RPS6KA2, RPS6KA3, RPS6KA4, RPS6KA5, RPS6KA6, RPS6KB1, RPS6KB2, RPS6KC1, RPS6KL1, RRM2B, RUNX1, RYK, SBDS, SBK1, SCYL1, SCYL3, SDC4, SDHAF2, SDHB, SDHC, SDHD, SEPTIN5, SETBP1, SETD2, SETMAR, SF3B1, SFPQ, SGK1, SGK2, SGK3, SH2B3, SHPK, SIK2, SKAP1, SLC34A2, SLC45A3, SLK, SLX1A, SLX4, SMAD4, SMARCA4, SMARCB1, SMARCE1, SMG1, SMO, SMUG1, SNRK, SNX29, SOCS1, SOX2, SPECC1, SPEG, SPHK1, SPHK2, SPO11, SRC, SRGAP3, SRMS, SRP72, SRPK1, SRPK2, SRPK3, SRSF2, SRSF3, SS18, SS18L1, SSX1, SSX2, SSX4, STAT3, STAT5B, STK10, STK11, STK16, STK17A, STK17B, STK24, STK25, STK3, STK31, STK32A, STK32B, STK32C, STK33, STK35, STK36, STK38, STK38L, STK39, STK4, STRADA, STRADB, STYK1, SUFU, SUZ12, SYK, TAB1, TAF1, TAF15, TAF1L, TAL1, TAOK3, TBK1, TBL1XR1, TCEA1, TCF12, TCF3, TCF7L2, TDG, TDP1, TDP2, TEC, TEK, TENT5C, TERT, TESK1, TESK2, TET2, TEX14, TFE3, TFEB, TFG, TFRC, TGFBR1, TGFBR2, TGFBR3, THNSL1, THRAP3, TJP2, TK2, TLK1, TLK2, TMPRSS2, TNFAIP3, TNFRSF14, TNFRSF17, TNIK, TNK1, TNK2, TNNI3K, TOP1, TOPBP1, TP53, TP53BP1, TP53RK, TPK1, TPM3, TPR, TRAF7, TREX1, TREX2, TRIB1, TRIB2, TRIB3, TRIM24, TRIM27, TRIM33, TRIO, TRIP11, TRPM6, TRPM7, TSC1, TSC2, TSHR, TSKS, TSSK2, TSSK3, TSSK6, TTBK1, TTBK2, TTK, TTL, TWF1, TWF2, TYK2, TYRO3, U2AF1, UBE2A, UBE2B, UBE2N, UBE2V2, UBR5, UCK1, UCKL1, UHMK1, ULK1, ULK2, ULK4, UNG, USP6, VHL, VRK1, VRK2, VRK3, VTI1A, WAS, WDCP, WEE1, WHR1, WIF1, WNK1, WNK2, WNK3, WNK4, WRN, WT1, WWTR1, XAB2, XPA, XPC, XRCC1, XRCC2, XRCC3, XRCC4, XRCC5, XRCC6, XYLB, YES1, YWHAE, ZAP70, ZBTB16, ZMYM2, ZNF331, ZNF384, ZNF521, ZRSR2

Column: 41388_2022_2369_MOESM4_ESM.xlsx-Sheet1-Unnamed_0; 41388_2022_2369_MOESM5_ESM.xlsx-function_of_63_gene_candidates-Mature_Sanger_ID
Caption: such screens. Through this stringent approach, we identified 63 candidate HORMAD1-associated genetic dependencies (Table **S3**)  Supplementary Table 3
Genes (62): ATR, BCL11A, BRIP1, BTK, CAMK4, CCDC6, CDK16, CERT1, CREBBP, CTNNB1, DAXX, DCLRE1A, EPHB3, ERCC4, FANCC, FIP1L1, GPC3, GSK3A, IGF2R, IKBKE, ILK, IRF4, KIF5B, KMT2C, LMTK1, MAP2K4, MAP3K5, MAPKAPK3, MAST2, MNX1, MSH4, MYLK2, NCOA1, NEK1, NLK, NPR2, NSD2, NTHL1, NUAK1, PI4KA, PIP4K2B, PLAG1, PNKP, POLH, PRF1, PRKAA2, PRKAB1, PRKD3, PSIP1, PTEN, RELA, RRM2B, SDHAF2, STK11, TCF12, TDP1, TENT5C, TFG, TOPBP1, UCK1, VTI1A, XRCC1

Column: 41388_2022_2369_MOESM2_ESM.xlsx-Kinome-Gene_Symbol
Caption: suppressor genes, and 480 genes featuring in the Cancer Gene Census list [23] (Table **S1**)  Supplementary Table 1
Genes (665): AAK1, ABL1, ABL2, ACVR1, ACVR1B, ACVR1C, ACVR2A, ACVR2B, ACVRL1, ADCK1, ADCK2, ADCK5, ADK, ADPGK, AGK, AK1, AK2, AK3, AK5, AK7, AKT1, AKT2, AKT3, ALDH18A1, ALK, ALPK2, ALPK3, AMHR2, ANKK1, ARAF, ATM, ATP23, ATR, AURKA, AURKB, AURKC, AXL, BCKDK, BCR, BLK, BMP2K, BMPR1A, BMPR1B, BMPR2, BMX, BRAF, BRD2, BRD3, BRD4, BRDT, BRSK2, BTK, BUB1, BUB1B, CALM1, CALM2, CALM3, CAMK1, CAMK1D, CAMK1G, CAMK2A, CAMK2B, CAMK2D, CAMK2G, CAMK4, CAMKK1, CAMKK2, CASK, CDADC1, CDC42BPA, CDC42BPB, CDC42BPG, CDC7, CDK10, CDK11A, CDK11B, CDK12, CDK13, CDK14, CDK15, CDK16, CDK17, CDK18, CDK2, CDK20, CDK3, CDK4, CDK5, CDK5R1, CDK5R2, CDK6, CDK7, CDK8, CDK9, CDKL1, CDKL2, CDKL3, CDKL4, CDKL5, CDKN1A, CDKN1B, CDKN1C, CDKN2B, CDKN2C, CDKN2D, CERK, CERT1, CHEK1, CHEK2, CHKA, CHKB, CHUK, CIB2, CILK1, CIT, CKB, CKM, CKMT1B, CKMT2, CKS1B, CKS2, CLK1, CLK2, CLK3, CLK4, CMPK1, COASY, COMMD3, COQ8B, CPNE3, CRIM1, CRKL, CSF1R, CSK, CSNK1A1, CSNK1A1L, CSNK1D, CSNK1E, CSNK1G1, CSNK1G2, CSNK1G3, CSNK2A1, CSNK2A2, CSNK2B, DAPK1, DAPK2, DAPK3, DCK, DCLK1, DDR1, DDR2, DGKA, DGKB, DGKD, DGKG, DGKH, DGKI, DGKK, DGKQ, DGUOK, DLG1, DLG2, DLG3, DLG4, DMPK, DTYMK, DUSP21, DYRK1A, DYRK1B, DYRK2, DYRK3, DYRK4, EEF2K, EFNA3, EFNA4, EFNA5, EFNB3, EGFR, EIF2AK1, EIF2AK2, EIF2AK3, EIF2AK4, ELP1, EPHA1, EPHA10, EPHA2, EPHA3, EPHA4, EPHA5, EPHA6, EPHA7, EPHA8, EPHB1, EPHB2, EPHB3, EPHB4, EPHB6, ERBB2, ERBB3, ERBB4, ERN1, ERN2, ETNK1, EXOSC10, FASTK, FCSK, FER, FES, FGFR1, FGFR2, FGFR3, FGFR4, FGFRL1, FGR, FLT1, FLT3, FLT4, FN3K, FN3KRP, FRK, FXN, FYN, GAK, GALK1, GALK2, GCK, GK, GK2, GNE, GOLGA5, GRK1, GRK2, GRK3, GRK4, GRK5, GRK6, GRK7, GSK3A, GSK3B, GTF2H1, GUCY2C, GUCY2D, GUCY2F, GUK1, HASPIN, HCK, HIPK1, HIPK2, HIPK3, HIPK4, HK1, HK2, HK3, HSPB8, HUNK, HUS1, IGF1R, IGF2R, IKBKB, IKBKE, IKBKG, ILK, INSR, INSRR, IP6K1, IP6K2, IP6K3, IPMK, IRAK1, IRAK2, IRAK3, IRAK4, ITK, ITPK1, ITPKA, ITPKB, ITPKC, JAK1, JAK2, JAK3, KALRN, KCNH2, KCNH8, KDR, KHK, KIT, KSR1, KSR2, LATS1, LATS2, LCK, LIMK1, LIMK2, LMTK1, LMTK2, LMTK3, LRRK1, LRRK2, LTK, LYN, MAGI1, MAGI3, MAK, MAP2K1, MAP2K2, MAP2K3, MAP2K4, MAP2K5, MAP2K6, MAP2K7, MAP3K1, MAP3K10, MAP3K11, MAP3K12, MAP3K13, MAP3K14, MAP3K15, MAP3K2, MAP3K20, MAP3K3, MAP3K4, MAP3K5, MAP3K6, MAP3K7, MAP3K8, MAP3K9, MAP4K1, MAP4K2, MAP4K3, MAP4K4, MAP4K5, MAPK1, MAPK10, MAPK11, MAPK12, MAPK13, MAPK14, MAPK15, MAPK3, MAPK4, MAPK6, MAPK7, MAPK8, MAPK9, MAPKAPK2, MAPKAPK3, MAPKAPK5, MARK1, MARK2, MARK3, MARK4, MAST2, MAST3, MAST4, MASTL, MATK, MELK, MERTK, MET, MINK1, MKNK1, MKNK2, MOS, MPP1, MPP2, MPP3, MST1R, MTOR, MUSK, MVK, MYLK, MYLK2, MYO3A, MYO3B, N4BP2, NAGK, NEK1, NEK11, NEK2, NEK3, NEK4, NEK5, NEK6, NEK7, NEK8, NEK9, NLK, NME1, NME2, NME3, NME4, NME5, NME6, NME7, NPR2, NRBP1, NRBP2, NRK, NTRK1, NTRK2, NTRK3, NUAK1, NUAK2, NUCKS1, NUP62, OSR1, PACSIN1, PAK1, PAK2, PAK3, PAK4, PAK5, PAK6, PANK1, PANK2, PANK3, PANK4, PAPSS1, PAPSS2, PASK, PBK, PCK1, PCK2, PDGFRA, PDGFRB, PDGFRL, PDIK1L, PDK1, PDK2, PDK3, PDK4, PDPK1, PDXK, PFKFB1, PFKFB2, PFKFB3, PFKFB4, PFKL, PFKM, PFKP, PGK1, PGK2, PHKA1, PHKA2, PHKB, PHKG1, PHKG2, PI4K2A, PI4K2B, PI4KA, PI4KB, PIK3C2A, PIK3C2B, PIK3C2G, PIK3C3, PIK3CA, PIK3CB, PIK3CD, PIK3CG, PIK3R1, PIK3R2, PIK3R3, PIK3R4, PIK3R5, PIKFYVE, PIM1, PIM2, PIM3, PINK1, PIP4K2A, PIP4K2B, PIP4K2C, PIP5K1A, PIP5K1B, PIP5K1C, PIP5KL1, PKIA, PKIB, PKLR, PKM, PKMYT1, PKN1, PKN2, PKN3, PLK1, PLK2, PLK3, PLK4, PMVK, PNCK, PNKP, PRKAA1, PRKAA2, PRKAB1, PRKAB2, PRKACA, PRKACB, PRKACG, PRKAG1, PRKAG2, PRKAG3, PRKAR1A, PRKAR1B, PRKAR2A, PRKAR2B, PRKCA, PRKCB, PRKCD, PRKCE, PRKCG, PRKCH, PRKCI, PRKCQ, PRKCSH, PRKCZ, PRKD1, PRKD2, PRKD3, PRKDC, PRKG1, PRKG2, PRKX, PRP4K, PRPS1, PRPS1L1, PRPS2, PSKH1, PSKH2, PTK2, PTK2B, PTK6, PTK7, PXK, RAF1, RBKS, RELA, RET, RFK, RIOK1, RIOK2, RIOK3, RIPK1, RIPK2, RIPK3, RIPK4, RNASEL, ROCK1, ROCK2, ROR1, ROR2, ROS1, RPS6KA1, RPS6KA2, RPS6KA3, RPS6KA4, RPS6KA5, RPS6KA6, RPS6KB1, RPS6KB2, RPS6KC1, RPS6KL1, RYK, SBK1, SCYL1, SCYL3, SGK1, SGK2, SGK3, SHPK, SIK2, SKAP1, SLK, SMG1, SNRK, SPEG, SPHK1, SPHK2, SRC, SRMS, SRP72, SRPK1, SRPK2, SRPK3, STK10, STK11, STK16, STK17A, STK17B, STK24, STK25, STK3, STK31, STK32A, STK32B, STK32C, STK33, STK35, STK36, STK38, STK38L, STK39, STK4, STRADA, STRADB, STYK1, SYK, TAB1, TAF1, TAF1L, TAOK3, TBK1, TEC, TEK, TESK1, TESK2, TEX14, TGFBR1, TGFBR2, TGFBR3, THNSL1, TJP2, TK2, TLK1, TLK2, TNIK, TNK1, TNK2, TNNI3K, TP53RK, TPK1, TRIB1, TRIB2, TRIB3, TRIO, TRPM6, TRPM7, TSKS, TSSK2, TSSK3, TSSK6, TTBK1, TTBK2, TTK, TWF1, TWF2, TYK2, TYRO3, UCK1, UCKL1, UHMK1, ULK1, ULK2, ULK4, VRK1, VRK2, VRK3, WEE1, WHR1, WNK1, WNK2, WNK3, WNK4, XYLB, YES1, ZAP70

Column: 41388_2022_2369_MOESM2_ESM.xlsx-Tumour_Supressor-Gene_Symbol
Caption: suppressor genes, and 480 genes featuring in the Cancer Gene Census list [23] (Table **S1**)  Supplementary Table 1
Genes (74): APC, ATM, ATRIP, BLM, BMPR1A, BRCA1, BRCA2, BRIP1, BUB1B, CDC73, CDH1, CDK5, CDKN2A, CHEK2, CLK2, CYLD, DDB2, EP300, ERCC2, ERCC3, ERCC4, ERCC5, EXT1, EXT2, FANCA, FANCC, FANCD2, FANCE, FANCF, FANCG, FAS, FBXW7, FH, GPC3, HNF1A, IKZF1, KLF6, MAP2K4, MEN1, MLH1, MSH2, MSH6, MUTYH, NF1, NF2, PER1, PHOX2B, PIK3R1, PMS1, PMS2, PRKAR1A, PTCH1, PTEN, RB1, RECQL4, SBDS, SDHB, SDHC, SDHD, SMAD4, SMARCB1, SOCS1, STK11, SUFU, TOPBP1, TP53, TSC1, TSC2, VHL, WAS, WRN, WT1, XPA, XPC

Column: 41388_2022_2369_MOESM2_ESM.xlsx-Cancer_Gene_Census-Gene_Symbol
Caption: suppressor genes, and 480 genes featuring in the Cancer Gene Census list [23] (Table **S1**)  Supplementary Table 1
Genes (475): ABI1, ACKR3, ACSL3, ACSL6, AFF3, AKAP9, ALDH2, ALKBH2, ALKBH3, AMER1, APEX1, APEX2, APTX, ARHGAP26, ARHGEF12, ARID1A, ARID2, ARNT, ASPSCR1, ASXL1, ATF1, ATM, ATR, ATRX, AXIN1, BAP1, BCL10, BCL11A, BCL2, BCL3, BCL6, BCL7A, BCL9, BCOR, BIRC3, BLM, BRCA1, BRCA2, BRIP1, CAMTA1, CANT1, CARD11, CBL, CBLB, CBLC, CCDC6, CCND1, CCND2, CCND3, CCNE1, CCNH, CCNL1, CD74, CDH11, CDK12, CDK7, CDKN2A, CDX2, CEBPA, CEP43, CETN2, CHAF1A, CHCHD7, CHEK1, CHEK2, CHIC2, CHN1, CIC, CLP1, CLTC, CNBP, CNTRL, COL1A1, COX6C, CREB1, CREB3L1, CREB3L2, CREBBP, CRLF2, CRTC1, CRTC3, CTNNB1, DAXX, DCLRE1A, DCLRE1B, DCLRE1C, DDB1, DDB2, DDIT3, DDX10, DDX5, DDX6, DEK, DICER1, DMC1, DNM2, DNMT3A, DUT, DUX4, EBF1, ECT2L, EIF4A2, ELF4, ELK4, EME1, EME2, EML4, ENDOV, EPS15, ERC1, ERCC1, ERCC2, ERCC3, ERCC4, ERCC5, ERCC6, ERCC8, ERG, ETV1, ETV4, ETV5, ETV6, EWSR1, EXO1, EZH2, EZR, FAAP24, FAN1, FANCA, FANCB, FANCC, FANCD2, FANCE, FANCF, FANCG, FANCI, FANCL, FANCM, FAS, FASN, FBXO11, FEN1, FEV, FHIT, FIP1L1, FLI1, FNBP1, FOXL2, FOXO1, FOXO3, FOXP1, FUBP1, FUS, GAS7, GATA1, GATA3, GEN1, GMPS, GNA11, GNAQ, GNAS, GOPC, GTF2H1, GTF2H2, GTF2H3, GTF2H4, GTF2H5, H2AX, H3-3A, H4C9, HELQ, HERPUD1, HEY1, HIP1, HMGA1, HMGA2, HNRNPA2B1, HOOK3, HOXA11, HOXA13, HOXA9, HOXC11, HOXC13, HOXD11, HOXD13, HRAS, HSP90AA1, HSP90AB1, HUS1, IDH1, IDH2, IKZF1, IL2RG, IL6ST, IRF4, JAZF1, JUN, KAT6A, KAT6B, KCNJ5, KDM5A, KDM5C, KDM6A, KIAA1549, KIF5B, KLF4, KLK2, KMT2C, KMT2D, KRAS, KTN1, LASP1, LHFPL6, LIFR, LIG1, LIG3, LIG4, LMO1, LPP, LRIG3, MAD2L2, MAF, MAFB, MAML2, MAX, MBD4, MDC1, MDM2, MDM4, MECOM, MED12, MGMT, MITF, MLH1, MLH3, MMS19, MN1, MNAT1, MNX1, MPG, MPL, MPLKIP, MRE11, MSH2, MSH3, MSH4, MSH5, MSH6, MSI2, MTCP1, MUS81, MUTYH, MYB, MYC, MYCL, MYCN, NABP2, NBN, NCOA1, NCOA2, NCOA4, NDRG1, NEIL1, NEIL2, NEIL3, NFE2L2, NFIB, NFKB2, NHEJ1, NIN, NKX2-1, NONO, NOTCH1, NOTCH2, NPM1, NR4A3, NRAS, NSD1, NSD2, NSD3, NT5C2, NTHL1, NUDT1, NUMA1, NUTM1, NUTM2A, NUTM2B, OGG1, OMD, P2RY8, PAFAH1B2, PALB2, PARP1, PARP2, PATZ1, PAX3, PAX7, PAX8, PBRM1, PCM1, PCNA, PCSK7, PDCD1LG2, PDE4DIP, PDGFB, PHF6, PICALM, PIERCE2, PLAG1, PML, PMS1, PMS2, PNKP, POLB, POLD1, POLE, POLG, POLH, POLI, POLK, POLL, POLM, POLN, POLQ, POT1, POU2AF1, POU5F1, PPARG, PPP2R1A, PRCC, PRDM1, PRDM16, PRF1, PRKDC, PRRX1, PSIP1, PTPN11, RABEP1, RAC1, RAD1, RAD17, RAD18, RAD21, RAD23A, RAD23B, RAD50, RAD51, RAD51B, RAD51C, RAD51D, RAD52, RAD54B, RAD54L, RAD9A, RALGDS, RANBP17, RAP1GDS1, RARA, RBBP8, RBM15, RDM1, RECQL, RECQL4, RECQL5, REL, REV1, REV3L, RHOH, RNF43, RPA1, RPA2, RPA3, RPA4, RPL22, RPN1, RRM2B, RUNX1, SDC4, SDHAF2, SEPTIN5, SETBP1, SETD2, SETMAR, SF3B1, SFPQ, SH2B3, SLC34A2, SLC45A3, SLX1A, SLX4, SMAD4, SMARCA4, SMARCE1, SMO, SMUG1, SNX29, SOX2, SPECC1, SPO11, SRGAP3, SRSF2, SRSF3, SS18, SS18L1, SSX1, SSX2, SSX4, STAT3, STAT5B, SUZ12, TAF15, TAL1, TBL1XR1, TCEA1, TCF12, TCF3, TCF7L2, TDG, TDP1, TDP2, TENT5C, TERT, TET2, TFE3, TFEB, TFG, TFRC, THRAP3, TMPRSS2, TNFAIP3, TNFRSF14, TNFRSF17, TOP1, TP53, TP53BP1, TPM3, TPR, TRAF7, TREX1, TREX2, TRIM24, TRIM27, TRIM33, TRIP11, TSHR, TTL, U2AF1, UBE2A, UBE2B, UBE2N, UBE2V2, UBR5, UNG, USP6, VTI1A, WDCP, WIF1, WRN, WWTR1, XAB2, XPA, XPC, XRCC1, XRCC2, XRCC3, XRCC4, XRCC5, XRCC6, YWHAE, ZBTB16, ZMYM2, ZNF331, ZNF384, ZNF521, ZRSR2

Column: 41388_2022_2369_MOESM7_ESM.xlsx-Sheet1-Gene
Caption: Supplementary Table 6
Genes (9): ACTB, BRIP1, MAD2L2, POLH, POLI, POLK, REV1, REV3L, XRCC1
